Paper: PMC4673155 (part 2 of 2)
Source: Rummagene, which extracts columns of genes from supplementary tables. Genes are given as human symbols even where the study used another organism, and not in the table's order.

Column: oncotarget-06-22179-s002.xls-Table_S5-Unnamed_3
Caption: tissues that encompass normal tissues, PTs, and CLMs from 19 CRC patients with CLMs (**Supplementary Table S1**)
Genes (2114): TMPRSS9, RND1, IPPK, GAD1, NFKB2, CDH1, RBM33, ACRBP, LSP1, CASKIN1, CARNS1, DCAF8L1, PNLIP, CEACAM19, AKAP13, GRK6, CYB561, ADGRG1, TSC2, ROS1, PPEF1, PTPN11, AFAP1L1, MN1, ADAM29, LTF, NPBWR1, NAXE, ZNF99, CACNA1A, SPIRE2, SOX9, GATAD1, VCL, BCAR1, TUB, NET1, TTC13, UBTF, MRC2, RPL7, KLF12, SDC1, MIIP, ZNF737, SRM, VCP, ADGRG6, EGFLAM, CTNND1, COL5A1, VPS26A, CSN1S1, ETV3L, GATA2, MYEOV, PTAR1, TEX15, SHROOM3, TVP23A, CASP1, SMAD3, SRP54, SRCAP, ATRX, XKR7, MRPL37, IPO5, RRP1, ROPN1B, SLC13A1, TOR3A, MAGEB18, DMTN, SELENON, VWA5B1, ABCA8, RUFY4, PLA2R1, RUNX1T1, GRK1, SLC12A5, PMEPA1, ESR1, SIPA1L2, DENND1C, LOXHD1, MS4A14, NUDT1, ERICH3, SHCBP1L, INTS7, FLNB, DDHD2, FGF16, BHLHA15, ATAD2B, CTNND2, WWC3, MED24, TMEM101, SCN4B, YTHDC2, ATP11B, MYO1A, FOXN3, TMTC1, BDH2, HLCS, JAK3, ZBTB17, NGFR, CENPE, RBFOX2, KCNH1, ARHGEF11, ARHGEF12, RAI1, ARAF, PRKCA, ACVR1B, ZNF583, EVC, ESRP1, CD200, TRPS1, HLA-G, AGBL2, ABCA13, UTRN, KAT7, URB2, ZCWPW1, IQCE, ATP2B3, FSIP2, MUC2, FLNA, PDE11A, CACNA2D4, EPHB4, VPS13D, OR5M11, MADD, WTAP, CDR2, IL17RD, DST, ARID1B, DNAH17, SLC29A3, NRROS, OTOGL, SOCS4, CALHM2, CSF2RB, AGMO, ARHGEF3, GABRD, CNR1, NLRP5, TPR, NIPBL, ZMIZ1, MYLK, CRTAC1, ADGRV1, DISP1, PIK3CA, FAM120A, PTCHD3, RAC3, SH3PXD2A, MEGF9, FAM110B, MICAL1, HMCN1, MAGEA4, SCUBE1, DPP3, NBPF14, CDH23, SPAST, TAF5L, HRNR, COL14A1, ZNF676, HGF, DSG2, COL19A1, FBXW5, RPE65, USP37, NEK8, HNRNPL, MATN3, FA2H, BMI1, OR6V1, PSD2, ATP9A, RUBCN, ENTPD3, ALDH1A1, TNP1, VEPH1, SLC24A1, SERPINE3, GCC2, MKI67, ARHGAP44, ASXL3, GJB6, ZMYND11, TTC21A, PRKCG, CPLANE1, ATL3, IVL, TAF1, KAT6A, MGAT3, PLCZ1, MAP1B, SERPINB3, PRKAG3, SKOR1, PPARD, SYNE2, APC, SLC60A1, INPP5A, ANKRD7, SYCE3, DYNC2I2, HEYL, CYP24A1, GRIA3, DHTKD1, AKAP8, RAD50, TLR4, PRSS35, CEP112, SETX, SYT12, PEX11A, PKP4, ZNF521, THSD7B, USP36, ETFA, SEC23B, CCN6, DPYS, SORBS3, PRAMEF11, DGKB, ABCA3, FUT2, PARP8, NLE1, CDK8, RDH12, EEF2KMT, MRPS27, CCDC170, RYR2, OR13D1, SFI1, COLGALT1, PHF8, MRGPRE, AXDND1, DLGAP3, TMC5, ROCK1, SLC5A5, EXTL3, SLC18A3, AKAP6, KRT74, HAVCR2, PLXDC2, NTMT1, TLE1, SLFN13, PEX26, ANKHD1, CCDC32, HDAC9, MYBL2, FUBP1, TTN, GRM5, TRIP12, MYOZ2, ATP1A4, LYPD1, DENND3, C11orf24, CARMIL3, CCSER2, WBP4, UTP25, MRPL10, ZSWIM2, ANKS1A, BRWD1, PCDHA2, LTAP1, EML3, CST1, RPS6KA2, ADGRL2, KCTD4, ANKRD34B, CATSPERT, CDH26, LST1, VILL, PFKFB3, XIRP1, TENT5D, TNRC6A, OR5D18, ESPL1, IFNLR1, TMEM38A, C2orf78, ELL, RASGRP1, OR4C16, FN1, COL6A3, HELQ, ATP8A1, UPP1, TRIM22, MYO9B, LILRA5, GPR151, ANKMY2, SPATA21, CCDC78, LUZP2, TGIF1, GRIN2C, TAAR1, ANO7, FCHSD1, KRTAP25-1, CDHR5, SNX15, POLR3A, PCDHB12, SIPA1, HNRNPDL, MSH6, CA5A, MPZ, PCNT, NUP88, TRIM29, CFTR, CINP, ERCC6, RRS1, ASTE1, PIAS4, RNF115, MYT1L, C3, TCHH, DNAI2, SEMA4A, MDGA2, NUP188, CNDP1, XBP1, ZBED1, TRMT61A, TOP2B, PCM1, PHRF1, EXT1, KMT2E, CRACD, CBS, OR4K15, TRIM9, GABRB2, GBF1, AOC2, NEK9, PLCD1, PGM1, SPATA31D1, MYO16, CNTRL, IHO1, MAP3K9, TMPRSS11F, NELL1, PPP1R10, PLEKHH1, HHIP, RNF180, CUL2, SLC2A1, LRRK2, TCF3, TNXB, KMT2A, CD5L, TF, CDON, SLC26A7, ING1, EPAS1, POLR3H, BRME1, BRD4, SRGAP1, FAM47A, CHD9, LSS, COL27A1, CTBP2, SALL4, CADM1, FSIP1, SCTR, OCA2, ZP4, CD163L1, INPPL1, GOLGA2, CLCNKA, HSPA1L, CNOT12, AFF2, OR4D11, MROH2B, KSR2, WARS2, ENG, NOS1, XKR9, NR1I2, FPR2, SLFNL1, BUB3, NALF2, CEP63, STOML3, ZNF333, WDR90, NEK2, RGS11, PHKA2, TAS2R31, OR5B12, BPIFB2, FBN3, CEP170B, ARMCX1, ZNF320, ZNF618, DMBT1, NOP53, ACOT12, RAB5B, SPTA1, SLC43A1, BTBD18, NLN, SLC22A25, PGBD5, NLRC5, PLA2G5, BCAS4, SPG7, ADAMTSL2, PRADC1, LRRN1, PLXNB1, DLL4, MMP19, GLB1L2, HCN4, OR10V1, PLEKHB1, H3-4, LRRC10, KIF4B, TLE6, RASGRF1, MRPL52, TG, GAPVD1, EYA4, AGRN, ZFP42, MLNR, IRX3, ADH7, ZFYVE26, NXF2B, ROBO1, TSR3, SCAF4, OBSL1, CASP14, TPTE, MBNL1, CHRM3, REX1BD, FIGN, SLC6A16, PRKDC, SNRNP48, SHPRH, ZNF155, ZNG1B, PIBF1, CNTN5, AGO3, STAP2, TECTA, DGCR2, UPK3A, SVOPL, S100A16, RIMBP3B, NUP133, TNR, SMAD5, TRIM2, FGF17, SMC1A, NMT1, CFHR5, GPR155, NDST4, VPS52, CARS1, NKAIN1, SAMD9L, RHEX, NRG1, KRTAP13-1, INTS15, SDC3, TENM2, STAT5B, PCDHGC5, STRN3, HRC, ARNT2, INPP4A, LYST, TAF4, BMAL2, SHISA9, PIGU, EN1, CSH2, ACTRT1, RYK, STK32C, ATE1, TGFBR2, GTF2I, OR4K17, CCKBR, RYR3, BLTP1, PCDHA7, NUP205, TRDN, FAM47B, ABLIM1, QRICH2, ITGA9, CDCA2, IQSEC1, DEPDC5, CSMD3, SACK1C, NACAD, TEKT4, SLC22A13, RALYL, ACSS2, GRM7, STX5, PAX7, HNRNPC, HNRNPH3, GHSR, DPY19L2, FAHD2A, CLP1, GLB1L3, CEPT1, FNBP1L, GPR37L1, LRFN5, CCDC69, SUSD2, CDH6, MRPS18C, OR2T1, VPS9D1, RNF151, AKR1C1, FZD10, SERINC4, TRIM59, PRRC2C, PXDN, MYO3A, IGSF22, TRMT1L, SNAI3, CDK13, RPL8, KCNA4, PLXNA2, UBR4, HYDIN, CALN1, GLIS1, KCNA5, FBL, L3MBTL1, FHIP2A, CD200R1L, DNHD1, FBXW7, KLHDC7A, MAGEC3, KIF2B, POGLUT1, GLI3, TTYH3, ATG2B, LRRC8E, MYBBP1A, POT1, GALK2, PLCL2, LHX2, ARFGAP2, NIN, PXMP2, TAOK2, IL16, DOCK4, OR2T33, HCN3, AXIN2, KIAA1549L, SZT2, PIPOX, ZNF772, EPCAM, RNF34, R3HDM1, AMBP, NRXN1, PCNX1, SEMA3A, SDR9C7, ZNF776, PNPLA3, CRLF2, USP54, MYO1F, POTEH, PIK3CD, TRIM51, MAPT, FANCA, SLC25A44, NBEAL2, TBC1D28, OR5H1, SLIT1, LCNL1, TUBAL3, ZNF490, PPFIA2, INPP4B, GLYAT, MMP24, MED4, IGSF9B, MAP3K14, CDH4, CYP4F11, TIMM50, MGAM, KHDC3L, SCN8A, RNF41, CCNYL1, TMEM63C, DPM1, CD248, SPARC, ANKRD24, DYNC2H1, GZMH, SERPINI2, OVGP1, UNC13C, SLC47A2, MMEL1, TXLNB, PGGT1B, APOB, TMEM94, RAB40C, ARHGAP25, FIG4, ATP4A, DSEL, CNTN3, SIGLEC5, UBE4B, CDYL2, NEURL4, ARFGEF1, PCDHGA6, CD109, MCC, LRP3, ETV5, KIF27, INVS, SCN11A, COG4, COPS8, ASTN2, NTRK1, CHRNA4, C8orf34, PDZD7, MTHFSD, RTN1, EBF1, APPL2, MOS, DDX54, BLNK, CNKSR3, COL22A1, FGA, LRP1, ABHD1, GAN, DDX20, ODAD1, HDAC4, MAPK8, TRAPPC12, HMX2, TTC33, ADAMTS12, FGFR1, THAP12, CD37, OVCH2, TRIM64C, NBEA, SERPINI1, ZNF541, PTPRQ, PARVG, DNAI4, OR2M4, FNDC1, NXPE1, ZNF705G, HRH3, GREB1, H2BC14, TMEM87B, SGO2, DIDO1, NCAM2, RSPRY1, ATG2A, CAMKV, ZNF548, PDZD8, LILRB4, SSTR4, EFCAB6, ADCY2, FAM131B, SIGLEC7, PLCL1, ROBO2, OTOA, KLK12, QSER1, GRM6, AMIGO2, EVC2, DZIP1, NXPE4, UVSSA, ADAMTS18, PPFIA3, EXOSC9, CHST2, OR1F1, HAO1, CHRNB3, KCNA3, PDXDC1, VIL1, BMP10, GYS2, ARHGAP31, PSG2, NPR2, ANKRD17, BICDL1, ABCE1, XDH, ARMH3, FRAS1, PRRG1, ATG3, CAVIN4, GBP1, IFT54, DCAF11, NF2, ZC2HC1A, CAV1, DAB1, OR8U3, SFRP4, IGDCC3, ADAD2, COL5A2, ITGB7, KRT79, ADAMTS9, RABEP1, TRIP11, ACTR8, C3orf38, LNP1, COQ8A, EEFSEC, TBC1D26, ACTN2, BNIP2, SIRT4, GPR6, YIPF3, MAGI1, TREML2, SPRR3, DOT1L, SRRM4, FBXO30, AKTIP, LMOD2, AKNA, POTEF, ACTL7B, RXFP3, JAK2, SCAI, SLC25A2, CCAR1, FBXO41, HPSE2, DSG4, CHRND, RBFOX1, NLRC4, CRY2, PDCL2, SH3TC1, DCX, FBN2, STAG1, SECISBP2, GRM4, GABBR2, TTC28, AGAP1, SARNP, PLEKHG2, KRABD3, IFT43, BRPF1, ZNRF4, RAP1GAP, TBC1D14, ABCF3, OPN1MW, FYB1, HKDC1, ADCY4, PLCXD2, ELAC2, IQCF1, NCOR2, TMPRSS11A, KRT14, ANKFY1, SLC71A1, WDFY4, NID2, NELFA, ARMC12, XYLT1, PGA5, KCNJ15, ITGA7, SEC22C, CTNNA2, OR9A4, ABCA12, ARID4B, TRIML1, GRID1, MYCBP2, FNIP1, DNAAF5, NPM1, NEUROD6, USP1, HIPK2, TIMP3, SYTL1, ZBTB5, APCDD1L, OR5H14, TBC1D22B, DCLK1, TPSB2, ALS2, PCP4L1, ASAH2, UPF1, WDR17, ELMO2, PTCH1, RBKS, RAPGEFL1, EXOSC5, GRIA2, MINDY2, HLA-DOB, CYSLTR2, HOMER1, RIMBP3, SDK2, TLR2, FAM193A, RNF216, ADISSP, TLK1, TMEM232, TUBD1, VPS53, NSFL1C, SMG5, MPO, KRTAP13-4, SLC12A6, ITSN2, PSPN, MAGEE1, OR10T2, CUTC, SVEP1, FAT2, NR2C2, VCAN, PDZD2, GPR84, ZNF683, ZBTB6, PLEKHD1, CLU, MTARC2, ANKK1, FGF14, OLFM4, NFIC, DNAH14, TRAPPC11, CSMD1, WDR91, PLTP, TP53, KLHDC8B, KCNAB1, VPREB3, OR51E1, FRMD1, MAGEC1, PIKFYVE, KRT18, NARS2, PRODH2, SCN7A, PPFIBP2, CYLD, C1QTNF2, FHL5, GFRA1, MYT1, MYO7A, DEDD, WHRN, MAML1, EPHX2, VEGFC, ATM, DBH, CAPN11, USHBP1, SBSN, JADE3, AP1G2, SCN9A, STK36, CCDC110, KCNC1, FGGY, GLYATL2, SLC9A7, IL17RA, DIS3L2, SPTAN1, PREX2, ANKRD45, TRPM6, BNIP5, CIC, BRINP3, SF3B3, BCL9L, SEMA3C, PCDHB7, PKP3, WDR12, WASL, NBN, CNTNAP1, SMIM21, KLHL17, GPSM2, CCDC39, SPMIP6, PIK3R5, WNK2, HNRNPM, SBNO2, CNOT1, TCF7L2, VPS41, ADAM28, PON3, PLCXD1, CACNA1C, ZDBF2, FSD2, GADD45GIP1, VKORC1L1, NPVF, FAT1, SHC4, PSTPIP1, HIRIP3, PAQR9, MBD6, CASKIN2, ZC3H18, AHCYL2, ZNF318, MYH7, CFAP43, PRMT6, KNDC1, GRN, PISD, NEFH, CYP11B1, CHD2, SYT1, BAP1, LCE4A, MYH9, FGD5, COBLL1, SIDT2, CCDC169, TECRL, MCF2L2, CNTN6, MUC20, PDILT, GAA, DCHS1, DOCK10, ZNF672, ACO2, RBM6, SRSF6, CSMD2, MTMR7, LILRB1, THEMIS2, PLEKHA7, CNR2, MAP2, CORO1A, AKAP9, TMPRSS11B, SMG8, ZNF418, HOOK2, STRA8, PPP1R12B, PDE4A, SLC32A1, SBF2, SERP1, SMR3B, STAB1, B2M, MUC12, FAM76A, ATRN, SASH1, INTS10, METRNL, PMS2, HELZ, SETD2, AVPR1B, SMCO2, SLC12A1, ATAD2, KRTAP4-5, AMPD1, EPHA3, NR2C1, MEX3B, IGSF10, SIGLEC12, WASHC5, ZNF528, BNC1, FHOD3, CRTC2, JMJD1C, BRICD5, NRG3, PRKCQ, OR5I1, IL17C, IRGC, RPL9, SCN5A, STK32A, CPB2, PKP1, ATP13A1, TBC1D12, COX15, SCARB1, HAPLN4, FYCO1, OBSCN, POP1, DOK2, CLDN14, ACYP1, OXCT1, NCR1, DNAJB12, ZNF135, GJB4, FAM90A1, RFX3, USH2A, ALDH1B1, ADA, BTBD9, CYB5R3, MEA1, MTRF1, RAET1L, CTH, ZNF80, SCLT1, ATP10A, DNMT3B, RNF10, KIAA1217, ZNF845, STARD3, ZSWIM1, DDX49, RPS6KA5, PARP2, ARC, ATP2C2, POP4, SPATA31A3, MAP4K5, ARID4A, REL, DRC5, SLC6A5, ACTA2, YBX3, NAPRT, ACE, SKIDA1, H4C13, FKBP8, PLIN2, DHX30, DDIAS, TNRC18, POLD1, SERPINA12, ZBTB41, DNM2, RAB12, ATXN1, TPM3, BEAN1, EXOC8, TSHZ2, SPIN4, MEGF8, CDK10, SULF1, SLCO2B1, SLC44A5, MTUS2, KRT73, GLT8D2, JPH2, SCN10A, VSTM1, PHKG1, IGHMBP2, ANKAR, GKN1, HRH2, GNGT1, NEK1, KATNB1, MYOCD, ZCCHC10, KRTAP4-11, CYP4X1, VPS13C, NALCN, GAD2, OGDHL, USO1, TOP2A, CRAT, STARD13, FAH, ATP10B, GSX1, KRT35, HERC1, DNAH12, KCNH2, VPS33B, TFB2M, TRPC7, SUPT7L, MAML3, CCSER1, MED12L, HFM1, FLRT2, DCLK3, KANSL2, ADAD1, SNAP23, KATNAL2, OR2M5, GYPB, BKGD, OR2T2, KCNQ2, MYO9A, CDH24, TTLL7, NUTM2G, ROBO4, ZNF347, PPP1R3A, PRH2, TENM4, GPR158, VWA2, HHIPL2, KLC3, IDI2, KCNT1, PPARA, ME3, NTHL1, EPYC, UBQLN4, PCDH7, RBM15, NPNT, CHMP1A, RPTOR, LRP8, PTPRS, SYNPO2, MESD, FRG1, PKHD1L1, ORAI2, B4GALT2, MYH7B, AHSA1, KANK1, AKAP12, SNAP25, NTRK2, RNF31, ZDHHC3, CHRNA10, GK5, KARS1, TNRC6B, ZNF30, OLFML2B, GABRR1, ZNF518B, SUPT5H, VPS45, PCDHA12, ARHGEF17, ZNF184, MRPS18A, PRKAA2, CELSR1, ANKRD11, DNAH8, SLITRK5, MYB, GBA1, ZNF43, CBLN2, PTPRK, RUSC2, NOAZFP, PBX1, ZNF852, MTAP, PPP2R2C, HK1, FNDC11, GRB2, CACNA1H, EIPR1, TRPM4, FLCN, ZNF7, NDUFA5, MEF2C, CLIC1, CNOT8, GALNT18, SRP19, CHDH, SLC25A23, ATMIN, TOPBP1, ABCA10, ZC3H12D, SUSD4, SIPA1L1, ESD, PIEZO1, LGALS9C, CDKAL1, WBP1L, DCTN1, CLEC2A, NLRC3, DHX38, CLCN1, NSUN5, FAF1, KLK11, SLCO6A1, ZNF674, CYP2A13, GABRP, DRP2, OR51F2, TIGD5, ZFHX4, ERBB4, ITGB6, CFAP90, EPHA10, FXR1, ANKRD36, METTL14, ODAD2, ZSCAN10, CNTNAP3B, KMT2C, SEC24C, SULT1E1, RPAP1, SPMAP1, SOX15, PCDH20, RIF1, COL6A1, ENTPD5, SNU13, SAMD4B, KLHL8, OR9Q2, SLCO5A1, ADGRD1, SGIP1, SCFD1, DDX39A, ZNF626, SPTB, ISLR, ZNF793, SLC38A5, SPTBN5, TANC1, GABRE, ZNF543, ATP5F1A, PI4KA, ZNF506, FZD1, RASAL1, WNT16, PRSS12, LENG8, MCTP2, NRAP, KRTAP19-8, TMEM179B, DIP2A, NAALADL2, PAX4, PAPOLA, SMG1, EDRF1, HUWE1, GPR65, FOXB2, MBD1, GPR15, TAX1BP1, MT1F, GMPS, OR4A5, OR4E2, SND1, STK25, RUFY3, SYNPO, FAT3, NSD2, IARS2, MLXIPL, GPR4, FSTL1, LCE1F, BAIAP2L2, CHD8, TUBGCP6, MUC16, FAM133B, ERCC2, CLRN1, LPAR1, EHD4, LRP1B, HMGCR, RASAL2, ABCC8, LTBP1, NME9, COL9A2, TPP2, DUOX2, EPN2, SLX4, CEP250, MGA, CCDC28A, DCLRE1A, SPAG7, TINF2, EXOC7, CHRNE, RIPK3, PDE5A, KIF1A, HOXB9, ACCSL, FAM219A, RFX4, TRIOBP, SERPING1, SHROOM1, IL21R, ECM2, PRB2, TNS1, CC2D1A, OR4X1, ARHGAP42, ZC3H12B, ZNF804B, CEP85L, MRGPRX3, HEATR1, SMPD4, RAB8B, MTUS1, C16orf96, CAVIN2, ATXN7L1, SLTM, RNF213, CLEC4D, POLD3, MYH13, XKR4, BCAM, LRCH2, KRTAP10-1, DDR1, SMAD4, SOX6, NRK, UGT2B11, KRTAP10-6, ZNF91, STARD9, PALS1, NEK10, MECOM, KCND2, XPO4, DES, CYTH4, IFI44, FABP6, IGSF9, DNAH5, WNT10A, PRPF6, AFAP1, MYO5B, MUC4, SAXO6, ANK1, PLAUR, TDRD9, FER1L6, AKAP17A, PDE4DIP, THBS2, PPP2R1A, GRIA1, EXOC4, SNX30, OR2AG1, EFNB2, MACF1, CORO1C, CCDC83, HECTD4, SENP2, CEP83, TPRX1, GSG1, ACOT11, FMR1NB, PHC1, TH, DCP2, DNAH9, ARMH4, ZC3H14, DENND2C, SSH1, HDAC2, CNMD, SYNE1, SPATS1, RIPOR3, ZBTB7A, ETV1, PSMC2, HCAR2, VANGL1, EPHB1, AMER1, ASPM, INSC, SPECC1L, ATP11A, GRIK2, PCLO, SLC4A1AP, TOX2, PCID2, FASTKD5, STXBP5L, FLNC, OR13G1, SULT2B1, SPAG5, CD101, TGFB3, WDR44, ORMDL2, TRMO, FUT5, BARD1, CAMTA1, SOS1, INTS1, LRRC4B, SLC6A7, SLC35G6, BOD1L1, CTIF, RP1L1, APOBEC3G, TMLHE, ZNF540, MYH10, ITGAX, VPS54, SLITRK6, THSD4, ELF1, OR2K2, LRSAM1, RBMXL3, NCOR1, MAF, KDR, DPH6, STAT6, CXCR2, KRABD2, TMPRSS15, PLEC, EGF, AP2B1, ZNF304, ADGRA3, WNK3, MYO15A, NHSL1, POLG, ERC2, CCT8L2, USP34, MYRF, RBM45, PAXBP1, ECSIT, SLC26A11, TOMM70, INSYN2B, TCOF1, UBA7, KLHL6, SCUBE3, ITPR1, CNOT4, DSP, TAF6L, SFMBT2, MIA2, TUBA1A, LEKR1, SYCP2, SLC34A2, ST18, ULK3, PSG1, LIPE, NAA35, ALMS1, YLPM1, CCDC102B, ANO5, CDCA5, SPATA31A6, TTC1, MINDY1, OR4X2, CFAP298, JUP, TCF20, SNUPN, LTBP3, OR52E8, PWP1, FSD1L, LAMC3, CYRIA, DNAH10, ANKRD26, ZDHHC8, IL10, GGNBP2, CORO7, CCR4, DPP9, GRIN2A, OLFM1, MED16, MIDN, OR51L1, PTPN21, MAN2B2, GALNT3, CAPRIN2, ZNF468, VWCE, LRIG3, CD244, ZNF862, EPHB6, CCT3, MAGEB6, FMO4, PAWR, COLEC12, CFAP61, ITSN1, AHNAK2, CMTR2, MYO10, FBXO32, E2F8, SCP2, PROKR1, ZNF534, AMY2B, ACIN1, SSR3, PLLP, DDX27, GPR68, TMTC4, UBAP2L, ASB5, ZNF536, TRPM2, RABGGTB, HSPBAP1, EGR1, CABIN1, SMAD9, PTGS1, OPLAH, FBXO38, SIPA1L3, PTPN4, MRNIP, MTR, SLC7A2, IGF2R, GSE1, FBXW12, GRM2, MAN2C1, DDB1, LGR4, TESPA1, DDX56, C5orf22, NOM1, IL9R, KSR1, PASK, PDE12, FERRY3, PGAP6, CYYR1, PIGR, MARK4, C11orf87, PDE9A, PRMT3, EML6, VRK2, PTPRA, MAST4, COL6A2, GRSF1, CES1, MUC5B, ANKRD30A, CMSS1, KCNA2, GRM8, EPHB3, KRAS, ACSS3, SAC3D1, PCNX3, ABHD10, FAM9A, AMHR2, DNAAF3, CHD3, HK2, TARS1, TASOR2, PPP1R3C, GOLGA6L1, MDN1, ALPK2, KCNB1, TUBA3C, KCMF1, PFKP, DSCAM, GPRASP3, REPS1, GUCY1B1, ZSWIM8, ABCB5, ZGRF1, ZNF124, ZFP64, COBL, LGI2, GPR183, PEX13, UNC79, MUC15, BOC, CUBN, ITGB4, PCARE, FGF13, KDM2A, RGPD4, IGFN1, EGR2, CFAP161, NUP37, PDZD4, SYT3, NPSR1, ZNF563, DCSTAMP, ATR, BAG6, CC2D2A, INO80D, SACS, BLTP2, KCNH5, PTPRU, ZNF624, MYH6, KCNT2, OR4D1, ZNF423, CYFIP1, RTL6, SPATA6L, PCDH10, XRN1, DSCAML1, ADAMTS8, CHRNB2, SMARCD2, NDUFS3, TESK1, HIRA, NTRK3, DMD, SOCS5, FOXP4, DNAAF4, TINAG, SMPDL3B, PPARGC1A, ADCY5, DNAH11, OR52B2, OR4C11, H1-2, CADPS, GRIK1, MPHOSPH10, UMODL1, SPATA16, MTRR, KIAA0753, NNT, JAKMIP3, FCRLB, DPCD, SACK1E, VPS8, ZEB1, ZNF841, FARP2, RASA1, GPHN, SLC35D2, PTPRT, LRP5, SMYD4, HACD2, ARL10, WSCD1, PTPRJ, CARD11, ARPP21, EDA, EARS2, PITPNM2, ACTR5, SDK1, PRAMEF10, GCNT2, BBX, PCDHB16, ZNF285, GNE, ROGDI, RASGRP3, DHRSX, BDKRB2, SCN1A, NT5C3B, PTPRZ1, EIF2B2, NUFIP1, ZFP36L2, LUM, CRNN, SLC18A1, MAB21L2, USP43, EPC1, CUL7, SFTPA1, CSPG4, ACAD9, KCNMB4, UBA2, DENND2A, SLC6A1, CPAMD8, SETDB1, SCMH1, TPTE2, S100A5, SMURF2, TEC, TMPRSS12, AOC3, KRABD5, SNTG1, UNC80, AUTS2, PPFIA1, TNFRSF18, PABPC1, COG6, ARHGEF5, RALGAPA2, SENP7, GBP5, CCDC150, OR4D5, MYH8, CACNA1D, TPO, CYRIB, MAGI2, RESP18, EPRS1, GNPAT, LMF1, PRDM9, BMPER, HSPB8, SLC39A2, XYLT2, DRG2, ZNF106, PAN2, OSMR, KIF7, SYT13, NPHS1, HERC5, ABCC6, BBOX1, CLPTM1L, TRRAP, DNAJC17, SCAMP4, FREM2, MYO18B, TTC16, KCNG4, SLC35G5, PPP4R3A, KIN, DIP2C, DMGDH, FAM24B, LRRC66, ZNF236, LLPH, EPB41L1, VPS13B, MAP4K4, ITGA6, CHD5, WWP2, ACBD5, ATP2B2, SPEN, PTBP3, NEB, IFNK, ZNF835, NIPSNAP2, GATAD2A, OSBPL11, ARID5B, TRPC5, DUOX1, ITIH4, ANO3, POLL, ZNF160, RPS8, MMP13, GRIA4, FCGBP, CACNG8, USP9X, PIK3C2B, TRAM1, POLR1F, MRPL38, ZBTB25, FLG, SETD1B, TMTC2, ADAMTS20, ACTL8, ASTN1, POSTN, CNTNAP3, ZFP90, PDYN, ANGPT2, SOAT1, PHLDB3, ARSJ, JAM2, GSDMA, SLC2A10, POLA2, MST1, PRUNE2, UCN2, GJA1, ANKRD30B, PRR35, PAEP, FLG2

Column: oncotarget-06-22179-s002.xls-Table_S7-Unnamed_3
Caption: tissues that encompass normal tissues, PTs, and CLMs from 19 CRC patients with CLMs (**Supplementary Table S1**)
Genes (86): MCTP2, SLC71A1, JADE3, POGLUT1, MBD1, BMI1, HACD2, C5orf22, DSG2, ATP10B, MUC5B, MYB, EPHA10, AHCYL2, QSER1, SLC9A7, DDX49, MRPL52, FBXO41, CNOT1, VILL, LRP5, SLC4A1AP, ATMIN, PIGU, MYO5B, ABCE1, POLD1, GNE, FARP2, MTAP, TP53, POLR3A, MRPL37, RBM45, CCNYL1, ZFP64, EARS2, NOM1, S100A16, SOX9, CCSER2, SECISBP2, TTC13, USP36, CADPS, ARHGAP44, USP43, GATAD2A, MYO10, B4GALT2, CNKSR3, ANKS1A, PRUNE2, FAM120A, NEK8, VPS45, MYEOV, SULT2B1, SEC23B, TRIM29, SMPDL3B, SLC6A7, ZBTB7A, MRNIP, RAC3, EEF2KMT, GLB1L2, LGR4, ATG3, TGIF1, INTS15, SUPT5H, ME3, NDUFS3, WARS2, HOOK2, RALGAPA2, PLXNB1, SACK1E, RAD50, GMPS, NET1, HKDC1, NPNT, GATA2
